Paper: PMC2842953
Gene lists read by software from the paper's tables and supplementary files (Rummagene). Names were converted to human gene symbols, whatever the organism studied; row order is not kept.

Column: v1.xml-TABLE_2-Gene_1
Genes (22): IFNGR2, GBP2, IFITM2, IL15, IL2, IFITM3, IFNAR1, HLA-DPA1, IFI35, IFNAR2, IFIT2, IFIT5, IDO1, IFNGR1, IFIT3, IFI6, IL1RN, IFI16, IFI44, HSP90AA1, IL6, IFIT1

Column: v1.xml-TABLE_2-Gene_2
Genes (30): IRF2, IRF4, NMI, MAP3K14, MAPK7, MAP3K11, MAP4K1, L1CAM, MAP3K3, MT1X, CXCL10, MAP2K3, MT2A, MX1, MAP3K4, OASL, MMP9, JUN, MAPK13, PDK1, MAP3K7, MT1H, P4HA1, CDKN1C, ISG20, IRF1, IRF7, MAP2K4, MX2, SERPINE1

Column: v1.xml-TABLE_2-Gene_3
Genes (25): TOR1B, UBE2L6, TRIM21, STAT5A, TNFAIP6, STAT1, PLEC, RGS2, TNF, SNN, EIF2AK2, TFEC, PSMB9, SOCS2, STAT4, PIAS1, TAP1, STAT2, TIMP1, WARS1, TNFSF10, SOCS1, USP18, PLSCR1, PDK2

Column: v1.xml-TABLE_3-Gene
Genes (8): IFIT2, IFI6, MX1, IFIT3, MT2A, TNFSF10, IFIT1, IL1RN
